Paper: PMC9883484
Gene lists read by software from the paper's tables and supplementary files (Rummagene). Names were converted to human gene symbols, whatever the organism studied; row order is not kept.

Column: 41467_2023_36013_MOESM4_ESM.xlsx-Supplementary_Data_6-Unnamed_14
Caption: the overview of the study design is provided in the Supplementary material (Supplementary Fig. **1**)  Supplementary Data 1-12
Genes (109): NUFIP2, RHOA, CPEB1, YKT6, NIBAN1, GCKR, MYO3A, ZFP36L2, TRAIP, CHMP4B, IGF1R, TMEM45A, FADS2, YWHAB, HORMAD2, SLC2A2, SOX5, MTF2, EFCAB13, RIMS2, MADD, PRKAR2B, ZHX3, SATB1, GCK, SLC25A47, CERS6, UNC80, KANSL1, TET2, RAPGEF4, MYL7, KCNJ11, ABCB11, FOXN3, NMT1, DPYSL5, RBMS1, ZBTB38, LMO1, GPSM1, FAM234A, GATAD2B, ADCY5, GIGYF1, ST3GAL3, PDE6C, CAMK2B, ABCC8, POR, BAG1, KLHL42, SLC38A4, PRCC, GLP1R, KDM4A, KDM2B, SLC30A8, RARB, MYBPC3, RNF6, CDKAL1, VPS13C, OGDH, RGS17, GAD2, FBLL1, NOSTRIN, MBNL1, R3HDM2, TMEM245, HERC1, GLIS3, FOXA2, G6PC2, WARS1, FBXO17, ABO, NFATC3, TRIM59, THADA, TSHZ2, SYNGAP1, DNLZ, SGSM2, RREB1, TAOK1, TCF7L2, REPS1, HMG20A, USP47, QPCTL, MBTPS1, ELP1, ZC3H13, DR1, UPF3A, RARS1, CDC14A, TP53INP1, GRB10, ABCB10, ACSL1, TENT5C, MTNR1B, FADS1, MANBA, ARAP1, A1CF

Column: 41467_2023_36013_MOESM4_ESM.xlsx-Supplementary_Data_9-Unnamed_14
Caption: the overview of the study design is provided in the Supplementary material (Supplementary Fig. **1**)  Supplementary Data 1-12
Genes (10): OGDH, SLC35C1, MTNR1B, ABCB11, FAT3, FBRSL1, UNC80, SLC2A2, C2CD4A, G6PC2

Column: 41467_2023_36013_MOESM4_ESM.xlsx-Supplementary_Data_11-Unnamed_2
Caption: the overview of the study design is provided in the Supplementary material (Supplementary Fig. **1**)  Supplementary Data 1-12
Genes (156): SIX3, ITCH, SMC4, SLC35C1, TAPBP, RNF6, HMG20A, CGREF1, PILRB, MYL7, NDUFAF6, NMT1, PABPC1L, WARS1, DBNL, FADS3, VPS13C, TSC22D4, RCCD1, PLEKHM1, MIER1, NPEPPS, SRRT, KHK, TSHZ2, NCR3LG1, SPATA31H1, DCAKD, STEAP1, GPN1, KCNJ11, ATRAID, PLA2G15, SLC39A13, RGS17, PPDPF, ZNF408, C2CD4A, MEPCE, EIF5A2, YKT6, FIGNL1, ASAH2B, DPEP3, LNPEP, MOSPD3, CTNNAL1, CRY2, LCAT, MAPRE3, NPRL3, CCNE2, SPINK4, DMPK, CCDC167, SPPL2C, ACE, HEXIM2, STEAP2, YWHAB, CDK8, ABHD1, PRMT7, ARL6IP1, MBTPS1, SYNM, FADS1, NPEPL1, KLHL42, NECAB2, ERAP2, MTMR3, RAPSN, ADCY5, NRBP1, PDHX, QPCTL, TMEM163, ZC3H13, PCSK1, TRIM65, TSNAXIP1, PSMC3, F2, ACP2, CAMK2B, SPC25, SSR1, CRHR1, CCDC9B, PPM1G, CLDN12, TMED5, ZBTB22, TP53INP1, INTS8, SEC61A2, SIX2, LRRC37A2, NFX1, ACHE, HBM, TBKBP1, PDE8B, GPSM1, ACVR1C, MAPT, WIPI1, FAM234A, NR1H3, DMWD, TRIM59, AEBP1, EFCAB13, FBXO17, PACSIN3, DGKB, MADD, PILRA, JAZF1, FBLL1, NUDT5, GCK, GIGYF1, CHMP4B, TMEM258, ARHGAP1, RNF5, DR1, DAXX, RPS17, DDB2, APIP, MTNR1B, GOLGA6L9, CAMK1D, GIPR, CTRL, SLC12A4, CFAP69, TMEM45A, LPIN3, WNT3, METTL25B, LRRC37A, ARHGAP27, TMEM132B, ZCWPW1, FBF1, RASD1, ARFGAP2, CREB3L4, HBQ1, STARD10, TENT5C, UNC13D
